Paper: PMC7498156
Gene lists read by software from the paper's tables and supplementary files (Rummagene). Names were converted to human gene symbols, whatever the organism studied; row order is not kept.

Column: nn9b08818_si_005.xlsx-Sheet_1-GeneName_human
Caption: nn9b08818_si_005.xlsx
Genes (213): ACLY, ACSL1, ACTA1, ACTB, ACTN1, ACTN4, ACTR2, ACTR3, ADSS2, AKR1A1, ALDOC, ANP32A, ANXA2, AP2A2, AP2B1, APEH, APEX1, APOA1, APOBR, ARHGDIB, ARPC1B, ARPC2, ARPC3, ARPC4, ARPC5, ATP5F1A, ATP6V1A, ATP6V1G1, BASP1, BCAP31, BPGM, C3, CA1, CA3, CA4, CAMP, CANX, CAP1, CAPG, CAPN1, CAPZA1, CAPZA2, CBX3, CD177, CD44, CEACAM1, CFH, CHI3L1, CLTA, CLU, CORO1A, CORO1C, COTL1, COX5A, CPN1, CPNE3, CTSS, CTSZ, CYBA, CYBB, CYRIB, DDOST, DPYSL2, EFHD2, ELANE, ERP29, ERP44, F2, FABP5, FAM107B, FCN1, FERMT3, FGA, FGB, FGG, FHAD1, FLII, FLNA, GANAB, GAPDH, GGH, GLB1, GLIPR2, GLRX, GNB1, GPI, GRB2, GSN, GSR, GSTO1, GSTP1, H1-0, H1-2, H1-3, H1-4, H1-5, H2AC20, H2AZ1, H3-3A, H4C1, HCLS1, HK3, HNRNPA2B1, HNRNPAB, HNRNPC, HNRNPD, HP, HRG, HSPA5, HSPB1, IQGAP1, ITGAM, ITGB2, ITIH2, KRT8, LAMP1, LAMP2, LCN2, LCP1, LMNB1, LMNB2, LSP1, LTA4H, LTF, MACROH2A1, MAGOHB, MARCKS, MGAM, MMP8, MMP9, MPO, MYH14, MYH9, MYL6, MYLK, NANS, NAP1L4, NCF2, NPC2, NSF, NUCLEOLIN, NUTF2, OLFM4, PDIA3, PDIA4, PDIA6, PDXK, PEBP1, PGLS, PGLYRP1, PLBD1, PLG, PLS3, POSTN, PPIA, PPIB, PRDX1, PRDX5, PRDX6, PRPS2, PRTN3, PSAP, PSME2, PTPN6, PTPRC, PYGL, RAC2, RCSD1, RHOG, RPIA, RPL7A, RPL8, RPN1, RPN2, RPS10, RPS14, RPS6, S100A8, S100A9, SELENBP1, SEPTIN7, SEPTIN9, SET, SIRPA, SLC25A5, SNRPB, SNRPD2, SNRPD3, SOD1, SPINT1, SPTAN1, STIP1, STX7, SUB1, TALDO1, TBCA, TKT, TLN1, TPD52, TPM1, TPM3, TPM4, TUBA4A, TWF2, UGP2, VASP, VAT1, VCL, VDAC1, VIM, VNN1, VPS35, YBX1

Column: nn9b08818_si_007.xlsx-Sheet1-GROUP; nn9b08818_si_002.xlsx-Sheet1-GROUP; nn9b08818_si_002.xlsx-Sheet1-GROUP_legend
Caption: nn9b08818_si_007.xlsx
Genes (5): BAG6, C6orf47, CLIC1, GPANK1, PRB3

Column: nn9b08818_si_006.xlsx-Sheet_1-this_study
Caption: nn9b08818_si_006.xlsx
Genes (25): ACTN1, ACTN4, ARHGDIB, BASP1, CANX, CORO1A, ELANE, FLNA, GAPDH, GNB1, GPI, H4C1, HSPA5, ITGAM, ITGB2, LTA4H, LTF, MPO, MYH9, MYL6, PPIA, S100A8, S100A9, TKT, VIM

Column: nn9b08818_si_006.xlsx-Sheet_1-Chapman
Caption: nn9b08818_si_006.xlsx
Genes (56): ACTB, ACTN1, ACTN4, ARHGDIB, BASP1, CAMP, CANX, CAP1, CAPG, CAPZA1, CORO1A, COTL1, CPNE3, CTSS, ELANE, FLNA, GAPDH, GNB1, GPI, GSN, GSTP1, H1-4, H1-5, H4C1, HNRNPA2B1, HSPA5, IQGAP1, ITGAM, ITGB2, LCN2, LCP1, LTA4H, LTF, MARCKS, MMP9, MPO, MYH9, MYL6, OLFM4, PDIA3, PGLYRP1, PLBD1, PPIA, PRDX1, PRTN3, PTPN6, PTPRC, PYGL, RPS6, S100A8, S100A9, TALDO1, TKT, TLN1, VASP, VIM

Column: nn9b08818_si_006.xlsx-Sheet_1-set
Caption: nn9b08818_si_006.xlsx
Genes (118): ACTA1, ACTB, ACTN1, ACTN4, ACTR2, ACTR3, ALDOC, ANP32A, APEX1, APOBR, ARHGDIB, ARPC1B, ARPC2, ARPC3, ARPC5, ATP5F1A, ATP6V1A, BASP1, CAMP, CANX, CAP1, CAPG, CAPZA1, CBX3, CD177, CHI3L1, CORO1A, CORO1C, COTL1, CPNE3, CTSS, CYBB, EFHD2, ELANE, FABP5, FCN1, FGA, FLNA, GAPDH, GLIPR2, GLRX, GNB1, GPI, GSN, GSR, GSTO1, GSTP1, H1-0, H1-2, H1-3, H1-4, H1-5, H2AC20, H2AZ1, H3-3A, H4C1, HK3, HNRNPA2B1, HNRNPD, HP, HSPA5, IQGAP1, ITGAM, ITGB2, LCN2, LCP1, LMNB1, LMNB2, LSP1, LTA4H, LTF, MARCKS, MMP9, MPO, MYH9, MYL6, NAP1L4, NCF2, NPC2, NSF, NUCLEOLIN, OLFM4, PDIA3, PDXK, PEBP1, PGLYRP1, PLBD1, PPIA, PPIB, PRDX1, PRDX5, PRDX6, PRTN3, PSAP, PTPN6, PTPRC, PYGL, RAC2, RCSD1, RPL8, RPS6, S100A8, S100A9, SNRPD2, SNRPD3, SPTAN1, STX7, SUB1, TALDO1, TKT, TLN1, TPM3, TUBA4A, VASP, VAT1, VCL, VIM, YBX1
